Gene lists read by software from the paper's tables and supplementary files (Rummagene). Names were converted to human gene symbols, whatever the organism studied; row order is not kept.

Genes (245): IFI27L1, SLC24A4, ADAM21, ASPG, PCNX1, TMEM179, RPS6KA5, WDR20, BDKRB1, INF2, EVL, TC2N, BTBD6, PGF, NRDE2, IFT43, TTC9, ACOT6, CPSF2, KLC1, MTA1, KCNK13, CCNK, VSX2, SLC10A1, STON2, BEGAIN, VRK1, LYSET, NOXRED1, IRF2BPL, HSP90AA1, ISCA2, SEL1L, SIVA1, RBM25, COX8C, ACYP1, COQ6, FOXN3, BDKRB2, GSKIP, FCF1, GSTZ1, OTUB2, MOAP1, TMEM121, NUMB, ADSS1, HHIPL1, NPC2, ADCK1, SRSF5, SERPINA4, MOK, GALC, CINP, SYNE3, LRRC74A, TEX22, CYP46A1, C14orf132, CCDC177, ADAM20, IFI27L2, PLD4, RGS6, PPP2R5C, PTPN21, TGFB3, TTLL5, CALM1, FAM181A, SERPINA10, VRTN, TECPR2, ERG28, SIPA1L1, DICER1, AHSA1, CLBA1, DIO3, SLC25A47, CATSPERB, DLK1, CEP128, ZNF410, CIPC, CRIP2, PTGR2, MIDEAS, ERH, NDUFB1, GLRX5, ANGEL1, ITPK1, ZNF839, DNAL1, DIO2, ZC3H14, ALKBH1, ZDHHC22, BTBD7, YLPM1, DGLUCY, FOS, SAMD15, EXD2, ASB2, AREL1, CHGA, GTF2A1, TCL1A, JAG2, LTBP2, JDP2, GPR65, SLC8A3, GPR68, PPP1R13B, SERPINA5, SPATA7, TRIP11, CKB, NUDT14, CCDC88C, TMED10, TSHR, ZC2HC1C, PRIMA1, EIF5, DCAF4, SERPINA6, TRAF3, ENTPD5, ZBTB42, MARK3, ACOT4, LGMN, TTC7B, CLMN, CEP170B, BCL11B, RIN3, LIN52, ESRRB, BAG5, GPR132, SYNJ2BP, VASH1, TRMT61A, ISM2, ALDH6A1, PSEN1, SERPINA12, PROX2, ZFYVE21, CDCA4, ZFYVE1, DYNC1H1, ATP5MJ, AMN, TDP1, COA8, PNMA1, SNW1, YY1, BATF, GALNT16, GPATCH2L, TMED8, ATG2B, CDC42BPB, PPP4R3A, RPS6KL1, EML5, IFI27, SYNDIG1L, SLIRP, ACOT2, MED6, PAPOLA, EFCAB11, SLC25A29, DEGS2, ACTN1, GSC, TCL1B, ABCD4, KIF26A, SERPINA3, SERPINA9, DCAF5, TNFAIP2, FAM161B, PACS2, VIPAS39, FLVCR2, WARS1, SUSD6, NGB, CRIP1, RCOR1, DLST, TTC8, C14orf180, SLC39A9, FBLN5, SMOC1, FLRT2, MAP3K9, SYNJ2BP-COX16, SERPINA11, AK7, EML1, KCNK10, COX16, MLH3, CCDC197, PPP4R4, UNC79, ANKRD9, PLEKHD1, ATXN3, SERPINA1, TMEM63C, XRCC3, SPTLC2, ACOT1, BRF1, CCDC85C, EXOC3L4, TEDC1, PAPLN, BBOF1, AHNAK2, HEATR4, GON7, EIF2B2, POMT2, RTL1, WDR25, PSMC1, NEK9, DDX24
Column: NIHMS517488-supplement-5.xlsx-del_genes_annotated_CRC_txt-14q31_1
Caption: to 95 in endometrial cancer; 42% were amplification peaks and 58% were deletion peaks; **Supplementary Table 3**

Genes (21): SRBD1, EML4, PKDCC, SIX2, ABCG8, COX7A2L, THADA, PREPL, KCNG3, CAMKMT, LRPPRC, MTA3, PPM1B, SIX3, DYNC2LI1, SLC3A1, ZFP36L2, ABCG5, HAAO, OXER1, PLEKHH2
Column: NIHMS517488-supplement-5.xlsx-del_genes_annotated_CRC_txt-2p21
Caption: to 95 in endometrial cancer; 42% were amplification peaks and 58% were deletion peaks; **Supplementary Table 3**

Genes (80): E2F7, CCDC59, SLC6A15, SYT1, OSBPL8, SLC25A3, GLIPR1L1, CDK17, DCN, PAWR, CAPS2, TMTC3, CCER1, MYF5, MYF6, RLIG1, PPP1R12A, LTA4H, PLEKHG7, HAL, KERA, SNRPF, IKBIP, POC1B-GALNT4, GLIPR1L2, UBE2N, NUDT4, ZDHHC17, ATXN7L3B, CCDC38, POC1B, USP44, NAP1L1, NR2C1, PPFIA2, GALNT4, NEDD1, OTOGL, AMDHD1, ACSS3, SOCS2, NAV3, GLIPR1, ALX1, CRADD, ELK3, APAF1, BBS10, TSPAN19, GARIN6, BTG1, CEP290, LUM, NUDT4B, FGD6, METTL25, KITLG, MRPL42, TMCC3, NTS, RASSF9, METAP2, KCNC2, ATP2B1, ZC3H11D, EPYC, PLXNC1, TMPO, VEZT, NTN4, TMTC2, DUSP6, CSRP2, CEP83, EEA1, KRR1, NDUFA12, PTPRQ, LRRIQ1, LIN7A
Column: NIHMS517488-supplement-5.xlsx-del_genes_annotated_CRC_txt-12q21_2
Caption: to 95 in endometrial cancer; 42% were amplification peaks and 58% were deletion peaks; **Supplementary Table 3**

Genes (438): HIF3A, KLK5, SIGLEC10, CGB5, TBC1D17, PPP1R37, RPS11, ZSCAN5A, ZIM3, CGB8, ZNF865, DBP, EMC10, IZUMO2, NAPSA, ZNF765, KIR2DS4, ZNF416, SNRPD2, COX6B2, RPL18, AP2S1, BCL2L12, PRKCG, IRF3, LIG1, EPN1, OPA3, PRRG2, SELENOW, ZNF550, CLEC11A, VRK3, KIR2DL4, LAIR1, NLRP13, ISOC2, MED25, POLR1G, SLC8A2, ZNF530, PNMA8A, ZNF418, VASP, MYADM, C5AR2, ZNF541, ZNF814, SYT5, FTL, ZSCAN1, LILRB1, IGFL2, SIGLEC9, IZUMO1, LILRA5, KLK3, IGFL4, ZNF8, NTF4, VN1R4, ZNF175, ZNF17, MYPOP, RSPH6A, ZNF528, PPP1R13L, U2AF2, ARHGAP35, CGB2, ZNF432, TMEM238, NPAS1, GPR4, PLA2G4C, BBC3, C19orf18, ZNF579, EMP3, ALDH16A1, ZNF776, KIR3DL3, ZNF160, KLK8, ZNF600, ZNF480, ZNF677, KLK15, KLK2, ZNF114, KCNJ14, BLOC1S3, PGLYRP1, FUZ, PNKP, ZFP28, ZNF610, KIR3DL2, TEAD2, ZNF816, ZNF544, SCAF1, RRAS, ZNF667, PTGIR, PPM1N, NAT14, ERCC1, ZNF816-ZNF321P, ZNF761, KLK1, LILRB2, QPCTL, ZNF543, LILRB3, EHD2, RFPL4A, CA11, GRWD1, CNOT3, ZIM2, RPL13A, CACNG6, SIGLEC8, INAFM1, ZNF134, SIGLEC14, C19orf81, LILRA2, EML2, ZNF616, NOP53, DKKL1, ZNF471, C19orf73, PTH2, ZSCAN4, MZF1, TSKS, LAIR2, ZNF606, PPP1R15A, IGFL3, ZNF808, ASPDH, SPACA4, TMEM150B, SIGLECL1, DUXA, MARK4, CD33, LENG1, FLT3LG, CLDND2, VSIG10L, RCN3, CDC42EP5, FPR1, PIH1D1, ZNF264, BICRA, SIGLEC5, IGLON5, KCNA7, ZNF304, GIPR, DHX34, ODAD1, ZNF749, KLK10, FCAR, IRF2BP1, TRPM4, SLC1A5, AP2A1, ELSPBP1, SYNGR4, TNNT1, CGB1, ZNF614, SACK1E, SPHK2, SULT2A1, FKRP, PTOV1, EXOC3L2, VN1R2, FCGRT, ZNF628, ZNF577, LMTK3, ZNF28, LIN7B, KDELR1, ZNF665, TULP2, SPACA6, ZNF701, CHMP2A, CCDC61, SNRNP70, JOSD2, NOVA2, ZNF534, NLRP11, KLK9, ZNF835, ZNF154, SBK2, LENG9, KLK4, ZNF813, LILRB4, BSPH1, KPTN, FOXA3, GALP, CYTH2, VN1R1, TMEM86B, MEIS3, PRKD2, DPRX, DMWD, CACNG7, ZNF83, GARIN5A, ZNF415, ZNF350, CKM, SLC17A7, GNG8, DMPK, ZNF671, SHISA7, SPIB, GEMIN7, ZNF784, PPP5C, BAX, KLC3, ZNF649, KIR3DL1, ZNF548, ZNF331, PLEKHA4, ZBTB45, ZNF525, ZNF613, UBE2M, SAE1, ZNF587B, SIX5, SIGLEC6, NLRP2, RELB, FPR2, ZNF473, SSC5D, PNMA8B, NOSIP, NKG7, CARD8, LRRC4B, GARIN5B, ZNF320, HRC, ZNF417, MAMSTR, ACP4, PRR12, ZNF580, ZNF582, ZNF547, SHANK1, MYH14, FBXO46, RASIP1, PPP1R12C, ZNF419, RUVBL2, KASH5, ZNF444, TMEM143, ZNF615, ZNF766, ZIK1, BCAT2, ERVV-2, ZNF468, LILRA3, TTYH1, LILRA1, NTN5, ZNF256, KLK12, CCDC8, RPS9, DHDH, ZNF587, ZNF274, ZNF583, ADM5, NDUFA3, RPL28, KLK11, SYMPK, MYBPC2, TMEM190, LHB, CACNG8, ZNF880, TMC4, ZNF324, HAS1, TSEN34, ZNF584, NUP62, TNNI3, FUT2, SIGLEC16, CPT1C, ZNF552, CCDC106, ZNF549, TARM1, SULT2B1, ZNF446, FGF21, GP6, ZNF773, SYT3, ZNF578, LILRB5, NKPD1, DACT3, PRPF31, NUCB1, SBK3, NLRP5, ERVV-1, NLRP12, GRIN2D, TFPT, KCNC3, ZNF470, NLRP8, HSPBP1, ZNF460, CABP5, SIGLEC12, UBE2S, KLK14, NLRP9, STRN4, ZNF586, IL11, SIGLEC11, AURKC, POLD1, ZNF581, ZSCAN5B, A1BG, NANOS2, ZNF329, FIZ1, NAPA, ZNF524, ZSCAN18, BRSK1, USP29, ZNF772, CGB7, LILRA6, ZNF347, ZNF211, PTPRH, PPP6R1, PEG3, C5AR1, LILRA4, ZNF71, ZNF836, ATF5, NLRP7, TRAPPC6A, FOSB, ZNF135, IGFL1, HSD17B14, OSCAR, ZSCAN22, RDH13, CLASRP, ZNF787, SLC6A16, IL4I1, PPFIA3, SLC27A5, CALM3, TMEM160, AKT1S1, ZNF845, ZNF611, GPR32, ZC3H4, FUT1, LIM2, LENG8, CD37, KIR2DL3, EPS8L1, CTU1, MBOAT7, ZNF837, FPR3, ZNF497, ETFB, ZNF841, ZNF805, CEACAM18, CCDC9, ZNF551, CRX, RPS5, RTN2, KLK6, GYS1, ZNF296, KLK7, VSTM1, NCR1, DNAAF3, SIGLEC7, ZNF324B, KLK13, KIR2DL1, NLRP4
Column: NIHMS517488-supplement-5.xlsx-del_genes_annotated_CRC_txt-19q13_43
Caption: to 95 in endometrial cancer; 42% were amplification peaks and 58% were deletion peaks; **Supplementary Table 3**

Genes (6): UTS2, ERRFI1, PARK7, PER3, TNFRSF9, VAMP3
Column: NIHMS517488-supplement-5.xlsx-del_genes_annotated_GBM_txt-1p36_23
Caption: to 95 in endometrial cancer; 42% were amplification peaks and 58% were deletion peaks; **Supplementary Table 3**

Genes (40): NEK3, RNASEH2B, DLEU7, EBPL, THSD1, RCBTB1, INTS6, PRR20B, LPAR6, FNDC3A, SPRYD7, ALG11, PCDH8, ARL11, RCBTB2, MLNR, CAB39L, OLFM4, WDFY2, HNRNPA1L2, SUGT1, SERPINE3, TMEM272, CYSLTR2, DHRS12, FAM124A, CDADC1, PRR20C, KPNA3, CNMD, CKAP2, ATP7B, UTP14C, KCNRG, PRR20E, TRIM13, VPS36, PRR20D, CCDC70, NEK5
Column: NIHMS517488-supplement-5.xlsx-del_genes_annotated_GBM_txt-13q14_2
Caption: to 95 in endometrial cancer; 42% were amplification peaks and 58% were deletion peaks; **Supplementary Table 3**

Genes (18): FPR1, ZNF432, ZNF841, FPR2, ZNF613, ZNF615, SIGLEC14, FPR3, ZNF614, SIGLEC5, SPACA6, ZNF577, ZNF350, HAS1, ZNF175, ZNF649, ZNF616, SIGLEC6
Column: NIHMS517488-supplement-5.xlsx-del_genes_annotated_GBM_txt-19q13_41
Caption: to 95 in endometrial cancer; 42% were amplification peaks and 58% were deletion peaks; **Supplementary Table 3**

Genes (25): CHRM5, TSLIG3B, GOLGA8A, CDIN1, RYR3, KATNBL1, RASGRP1, LPCAT4, TMCO5A, DPH6, THBS1, EMC7, NUTM1, GOLGA8B, AVEN, PGBD4, ACTC1, GJD2, SLC12A6, NOP10, AQR, EMC4, MEIS2, SPRED1, ZNF770
Column: NIHMS517488-supplement-5.xlsx-del_genes_annotated_GBM_txt-15q14
Caption: to 95 in endometrial cancer; 42% were amplification peaks and 58% were deletion peaks; **Supplementary Table 3**

Genes (26): MUC20, CCDC50, CPN2, FGF12, ACAP2, TMEM44, PLAAT1, TFRC, XXYLT1, ATP13A3, PYDC2, ATP13A5, OSTN, LRRC15, TNK2, GP5, OPA1, MB21D2, FAM43A, UTS2B, APOD, PPP1R2, LSG1, MUC4, ATP13A4, HES1
Column: NIHMS517488-supplement-5.xlsx-del_genes_annotated_GBM_txt-3q29
Caption: to 95 in endometrial cancer; 42% were amplification peaks and 58% were deletion peaks; **Supplementary Table 3**

Genes (17): DFFB, LRRC47, NPHP4, TPRG1L, CCDC27, WRAP73, KCNAB2, ICMT, GPR153, TP73, C1orf174, RPL22, AJAP1, CEP104, HES3, ACOT7, RNF207
Column: NIHMS517488-supplement-5.xlsx-del_genes_annotated_GBM_txt-1p36_32
Caption: to 95 in endometrial cancer; 42% were amplification peaks and 58% were deletion peaks; **Supplementary Table 3**

Genes (26): VWA3A, SCNN1G, HS3ST2, GGA2, EEF2K, MOSMO, PDZD9, EARS2, ERN2, POLR3E, PLK1, COG7, NPIPB3, DCTN5, CHP2, OTOA, METTL9, NDUFAB1, UBFD1, PALB2, CDR2, IGSF6, USP31, PRKCB, SCNN1B, UQCRC2
Column: NIHMS517488-supplement-5.xlsx-del_genes_annotated_GBM_txt-16p12_2
Caption: to 95 in endometrial cancer; 42% were amplification peaks and 58% were deletion peaks; **Supplementary Table 3**

Genes (61): TAS2R43, GRIN2B, YBX3, TAS2R8, PDE6H, EMP1, GUCY2C, CREBL2, C12orf60, ERP27, APOLD1, GPRC5D, TAS2R20, WBP11, EPS8, TAS2R14, PRR4, ETV6, BCL2L14, PRB3, MAGOHB, HEBP1, LRP6, TAS2R42, MGST1, PRB4, SMCO3, TAS2R7, STRAP, PLBD1, GSG1, MGP, ART4, PRH2, TAS2R10, H4C16, GPRC5A, STYK1, DUSP16, TAS2R13, SLC15A5, PTPRO, TAS2R30, RERG, DERA, TAS2R9, ARHGDIB, TAS2R31, BORCS5, TAS2R46, DDX47, GPR19, FAM234B, TAS2R19, PRB1, TAS2R50, PRB2, PRH1, MANSC1, H2AJ, ATF7IP
Column: NIHMS517488-supplement-5.xlsx-del_genes_annotated_GBM_txt-12p13_1
Caption: to 95 in endometrial cancer; 42% were amplification peaks and 58% were deletion peaks; **Supplementary Table 3**

Genes (13): NETO1, CNDP2, C18orf63, CBLN2, TSHZ1, CYB5A, SMIM21, CNDP1, TIMM21, FBXO15, PTGR3, DIPK1C, ZNF407
Column: NIHMS517488-supplement-5.xlsx-del_genes_annotated_GBM_txt-18q22_3
Caption: to 95 in endometrial cancer; 42% were amplification peaks and 58% were deletion peaks; **Supplementary Table 3**

Genes (82): CAPN3, GLDN, DUT, FBN1, TMEM87A, ELL3, PATL2, SERINC4, COXFA4L3, HYPK, FAM227B, GABPB1, SLC28A2, SLC24A5, BLOC1S6, FRMD5, EPB42, EIF3J, TGM5, STRC, HDC, AP4E1, GANC, MAPDA, ZSCAN29, DUOXA2, HAUS2, SPG11, TIPE3, CTDSPL2, CTXN2, SLC27A2, CATSPER2, ZNF106, SNAP23, SLC12A1, SLC30A4, LRRC57, MFAP1, SPPL2A, DTWD1, ATP8B4, SEMA6D, TTBK2, USP8, GALK2, CDAN1, CKMT1A, MAP1A, CKMT1B, CEP152, PDIA3, TGM7, MYEF2, WDR76, EID1, SORD, AFG2B, GOLM2, CCNDBP1, PPIP5K1, TERB2, USP50, UBR1, STARD9, SHC4, DUOXA1, TUBGCP4, FGF7, SERF2, SQOR, CYP19A1, DUOX2, TRIM69, LCMT2, COPS2, DUOX1, TMEM62, GATM, SECISBP2L, TRPM7, SHF
Column: NIHMS517488-supplement-5.xlsx-del_genes_annotated_GBM_txt-15q21_1
Caption: to 95 in endometrial cancer; 42% were amplification peaks and 58% were deletion peaks; **Supplementary Table 3**

Genes (175): B4GALNT4, CHID1, POLR2L, LSP1, INS-IGF2, OR52N5, CNGA4, SCT, OR52L1, RIC8A, DNHD1, MUC5B, OR52M1, DUSP8, LMNTD2, OR51F1, CD151, TNNI2, KRTAP5-5, OR51B5, BET1L, KRTAP5-1, MUC6, OR56A4, OR52E2, RASSF7, KRTAP5-2, MMP26, ANO9, MUC2, CCKBR, PNPLA2, IFITM5, TRIM22, OR52N1, MRGPRE, OR52K2, AP2A2, HBB, CHRNA10, PHLDA2, DCHS1, OR52I2, CD81, MRPL17, OR52E8, C11orf21, OR52B2, OR56A1, KCNQ1, PKP3, OR52A5, TRIM21, MRPL23, OR52N4, MOB2, OR6A2, OR2AG1, OR51I1, IRF7, TOLLIP, OR51L1, OR51D1, RHOG, OR51M1, HPX, PIDD1, HBG1, OR51A2, OR51B4, OR52D1, MRGPRG, UBQLN3, BRSK2, OR56B4, C11orf42, TRIM3, NLRP6, FHIP1B, OR51A7, OR2AG2, OR51I2, TRIM5, OR52E6, OR51A4, STIM1, OR51F2, TMEM80, TSPAN32, OR51B6, TH, CAVIN3, TRIM68, PTDSS2, OR51S1, KRTAP5-6, OR52H1, TALDO1, SCGB1C1, OR51B2, TRIM6, TAF10, TSSC4, INS, OR52A1, CRACR2B, IFITM1, HBG2, HBD, LRRC56, OR52K1, ZNF195, TRIM6-TRIM34, IFITM3, APBB1, ILK, OR51E2, RRM1, OR52R1, SYT8, OSBPL5, PGAP2, CIMAP1A, PSMD13, OR51T1, ART1, OR51E1, IFITM2, TRPM5, OR10A5, OR56B1, OR52N2, RPLP2, TRIM34, UBQLNL, ASCL2, RRP8, RNH1, ART5, IFITM10, GATD1, KRTAP5-4, OR51G1, CDHR5, EPS8L2, TIMM10B, CEND1, OR52J3, SIGIRR, CTSD, TSPAN4, OR51Q1, OR52E4, OR51G2, HBE1, OR52B6, PGGHG, ARFIP2, OR52I1, DRD4, CARS1, OR52B4, OR56A5, NAP1L4, CDKN1C, OR52W1, TPP1, OR56A3, DEAF1, KRTAP5-3, SLC67A1, SMPD1, SLC25A22, TNNT3, OR51V1
Column: NIHMS517488-supplement-5.xlsx-del_genes_annotated_GBM_txt-11p15_5
Caption: to 95 in endometrial cancer; 42% were amplification peaks and 58% were deletion peaks; **Supplementary Table 3**

Genes (140): LAMA4, FUCA2, LTV1, ADGRG6, RNF146, FRK, AKAP7, ECHDC1, BCLAF1, FAM162B, PEX7, MTCL3, OR2A4, TMEM244, C6orf58, VGLL2, AHI1, NUS1, AIG1, SLC18B1, RWDD1, ARG1, SLC60A2, RNF217, PLN, SAMD3, TBC1D32, CALHM6, NT5DC1, CENPW, SLC35D3, MAN1A1, FAM229B, RPS12, ZC2HC1B, VTA1, HBS1L, MED23, TMEM200A, PHACTR2, IL20RA, CITED2, GPRC6A, HECA, LAMA2, GTF3C6, TAAR5, SGK1, ZUP1, HINT3, TBPL1, CALHM4, GOPC, OLIG3, PERP, ADAT2, EPB41L2, PKIB, TRMT11, MARCKS, HEY2, CALHM5, HIVEP2, NHSL1, RFX6, CEP85L, CCN6, ABRACL, RSPH4A, VNN2, IL22RA2, TCF21, AMD1, HDDC2, CLVS2, PBOV1, TRAPPC3L, PDE7B, TSPYL1, ARFGEF3, NMBR, KIAA0408, ALDH8A1, TAAR1, KPNA5, SLC35F1, TAAR6, IFNGR1, ROS1, FYN, TAAR9, VNN1, MTFR2, REPS1, THEMIS, TXLNB, PEX3, HEBP2, TUBE1, CCDC28A, MCM9, GJA1, STX7, HS3ST5, ARHGAP18, DCBLD1, MAP7, TSPYL4, ECT2L, TRAF3IP2, DSE, SERINC1, ENPP1, PLAGL1, PTPRK, HSF2, COL10A1, TRDN, RPF2, RSPO3, SMPDL3A, CTAGE9, SF3B5, SLC16A10, FABP7, NCOA7, TAAR2, RFPL4B, MOXD1, CCN2, FAM184A, SLC2A12, ENPP3, EYA4, ASF1A, STX11, TPD52L1, UTRN, TAAR8, REV3L
Column: NIHMS517488-supplement-5.xlsx-del_genes_annotated_GBM_txt-6q22_32
Caption: to 95 in endometrial cancer; 42% were amplification peaks and 58% were deletion peaks; **Supplementary Table 3**

Genes (37): CLDN24, ENPP6, CASP3, TLR3, CDKN2AIP, CYP4V2, DUX4, IRF2, SLC25A4, RWDD4, ANKRD37, TRAPPC11, FRG1, CFAP96, PRIMPOL, STOX2, CENPU, TRIML2, CLDN22, LRP2BP, FRG2, HELT, F11, DCTD, KLKB1, SNX25, TRIML1, PDLIM3, MTNR1A, FAM149A, CFAP97, UFSP2, WWC2, ZFP42, ACSL1, SORBS2, CCDC110
Column: NIHMS517488-supplement-5.xlsx-del_genes_annotated_GBM_txt-4q35_2
Caption: to 95 in endometrial cancer; 42% were amplification peaks and 58% were deletion peaks; **Supplementary Table 3**

Genes (129): ZNF778, ZCCHC14, ZFHX3, GABARAPL2, CPNE7, CMC2, CLEC18B, FA2H, KCNG4, SYCE1L, CTU2, HP, DHODH, BANP, DEF8, EMC8, MEAK7, C16orf46, MBTPS1, CYBA, DYNLRB2, MTHFSD, CLMB, GCSH, ZDHHC7, CMIP, RNF166, C16orf95, WFDC1, VAT1L, JPH3, TERF2IP, CHST6, ADAT1, ANKRD11, BCAR1, NECAB2, SLC22A31, ADAMTS18, FBXO31, MVD, ATMIN, COTL1, BCO1, CENPN, MON1B, CFDP1, MPHOSPH6, DBNDD1, FOXC2, USP10, LDHD, ZFPM1, SLC7A5, TCF25, TXNL4B, ZC3H18, DPEP1, RFWD3, GSE1, APRT, KARS1, GALNS, CHST5, MLKL, CA5A, IRF8, ADAD2, NUDT7, COX4I1, GAN, CDK10, IL17C, CTRB2, CDH15, TMEM231, TUBB3, DRC4, CRISPLD2, SPATA2L, SPIRE2, HPR, CBFA2T3, MC1R, PKD1L2, ZNF469, FOXF1, PSMD7, HSDL1, KLHDC4, KIAA0513, TRAPPC2L, ACSF3, CTRB1, DHX38, KLHL36, CHMP1A, WDR59, TMEM170A, PABPN1L, SNAI3, SPATA33, MAP1LC3B, MAF, ZNF276, PMFBP1, GINS2, CNTNAP4, SDR42E1, SPG7, PIEZO1, TAF1C, ZFP1, FOXL1, CIBAR2, HSD17B2, VPS9D1, GLG1, SLC38A8, ZNRF1, MLYCD, ATP2C2, OSGIN1, CDT1, HSBP1, PLCG2, RPL13, CLEC3A, DNAAF1
Column: NIHMS517488-supplement-5.xlsx-del_genes_annotated_GBM_txt-16q23_1
Caption: to 95 in endometrial cancer; 42% were amplification peaks and 58% were deletion peaks; **Supplementary Table 3**

Genes (144): SNCB, CANX, BOD1, N4BP3, RANBP17, ZBED8, LMAN2, NEURL1B, ATP10B, CLTB, ADAMTS2, CREBRF, HNRNPAB, CNOT6, DRD1, ZFP62, UBLCP1, RASGEF1C, MAPK9, TSPAN17, FOXI1, BTNL8, BTNL3, MAML1, INSYN2B, RARS1, NUDCD2, RUFY1, ZNF879, C1QTNF2, HIGD2A, CCNJL, ERGIC1, THOC3, GABRA6, KCNMB1, DOK3, ZNF454, OR4F3, PRR7, CLK4, EFCAB9, ARL10, RPL26L1, ZFP2, GFPT2, PTTG1, SIMC1, GRK6, LCP2, MAT2B, KCNIP1, FBXW11, PDLIM7, RACK1, C5orf58, EIF4E1B, FBLL1, SQSTM1, ZNF346, ZNF354A, SCGB3A1, IL12B, ZNF354B, RNF44, MGAT4B, MXD3, PWWP2A, KIAA1191, FLT4, MRNIP, NKX2-5, COL23A1, RNF145, HRH2, SH3PXD2B, GABRG2, HNRNPH1, SLC34A1, FGFR4, BTNL9, NSG2, OR2V2, SLIT3, PHYKPL, B4GALT7, PROP1, UBTD2, CPEB4, DUSP1, RGS14, RAB24, TRIM41, FGF18, CDHR2, GABRP, STK10, BNIP1, NHP2, TTC1, SPDL1, UNC5A, CBY3, TLX3, FABP6, MGAT1, NOP16, PFN3, FAM153A, TBC1D9B, STC2, ZNF354C, MSX2, HMMR, LTC4S, PRELID1, CCNG1, GABRA1, OR4F29, WWC1, SFXN1, ATP6V0E1, SLU7, GABRB2, ADRA1B, TMED9, C5orf47, DDX41, DBN1, GRM6, FAM193B, PANK3, FAF2, OR2Y1, GMCL2, TRIM52, CPLX2, GPRIN1, RNF130, F12, RMND5B, DOCK2, HK3, UIMC1
Column: NIHMS517488-supplement-5.xlsx-del_genes_annotated_GBM_txt-5q35_3
Caption: to 95 in endometrial cancer; 42% were amplification peaks and 58% were deletion peaks; **Supplementary Table 3**

Genes (69): SLC46A3, CDK8, FLT1, PABPC3, B3GLCT, USP12, MRPL57, SACS, GJB6, MIPEP, FRY, URAD, HMGB1, MTIF3, IL17D, TUBA3C, FGF9, GSX1, LATS2, GPR12, MTUS2, USPL1, C1QTNF9, MICU2, KATNAL1, PAN3, GJB2, HSPH1, ATP8A2, WASF3, RASL11A, ZMYM2, C1QTNF9B, AMER2, POLR1D, SLC7A1, SKA3, PSPC1, CPAP, ZDHHC20, ALOX5AP, SAP18, LNX2, CDX2, PDX1, SGCG, GJA3, GTF3A, SPATA13, ZMYM5, RXFP2, MTMR6, TNFRSF19, SHISA2, RPL21, NUP58, POMP, EEF1AKMT1, IFT88, TPTE2, RNF6, PARP4, ATP12A, ZAR1L, UBL3, XPO4, TEX26, MEDAG, CRYL1
Column: NIHMS517488-supplement-5.xlsx-del_genes_annotated_GBM_txt-13q12_3
Caption: to 95 in endometrial cancer; 42% were amplification peaks and 58% were deletion peaks; **Supplementary Table 3**

Genes (30): CNRIP1, ANTXR1, SLC1A4, ANXA4, ACTR2, ASPRV1, APLF, PPP3R1, BMP10, MXD1, SPRED2, NFU1, RAB1A, C1D, AAK1, ETAA1, CEP68, PCBP1, SNRNP27, MEIS1, DNAAF10, PNO1, GKN1, PROKR1, PLEK, GMCL1, GFPT1, FBXO48, ARHGAP25, GKN2
Column: NIHMS517488-supplement-5.xlsx-del_genes_annotated_GBM_txt-2p14
Caption: to 95 in endometrial cancer; 42% were amplification peaks and 58% were deletion peaks; **Supplementary Table 3**

Genes (8): SNTG2, FAM110C, ACP1, TPO, TMEM18, ALKAL2, PXDN, SH3YL1
Column: NIHMS517488-supplement-5.xlsx-del_genes_annotated_GBM_txt-2p25_3
Caption: to 95 in endometrial cancer; 42% were amplification peaks and 58% were deletion peaks; **Supplementary Table 3**

Genes (55): CEL, FAM163B, PLPP7, BARHL1, QRFP, FCN2, CACFD1, SURF4, REXO4, SETX, UCK1, NUP214, MED22, ASS1, RAPGEF1, SLC2A6, DDX31, FCN1, AIF1L, GFI1B, EXOSC2, BRD3OS, MED27, OLFM1, RPL7A, ABO, SPACA9, CFAP77, SURF6, FAM78A, TTF1, RALGDS, VAV2, SURF2, DBH, FIBCD1, COL5A1, ADAMTS13, RXRA, WDR5, GTF3C5, LAMC3, SARDH, FUBP3, PRRC2B, OBP2B, MYMK, SURF1, GBGT1, NTNG2, STKLD1, ABL1, AK8, POMT1, ADAMTSL2
Column: NIHMS517488-supplement-5.xlsx-del_genes_annotated_GBM_txt-9q34_2
Caption: to 95 in endometrial cancer; 42% were amplification peaks and 58% were deletion peaks; **Supplementary Table 3**

Genes (59): GMDS, RREB1, TUBB2A, GCNT2, PSMG4, MAK, LY86, NRN1, PPP1R3G, SNRNP48, SMIM13, PAK1IP1, FOXF2, NQO2, CAGE1, HIVEP1, BPHL, SERPINB6, MYLK4, TXNDC5, TMEM14B, BLOC1S5, RPP40, ECI2, FAM50B, ERVFRD-1, FARS2, ELOVL2, C6orf52, TFAP2A, TUBB2B, PXDC1, SERPINB1, SSR1, FOXC1, TMEM170B, FAM217A, WRNIP1, SERPINB9, F13A1, LYRM4, BMP6, RIOK1, GCM2, DUSP22, NEDD9, EXOC2, DSP, SLC35B3, IRF4, ADTRP, EDN1, TMEM14C, EEF1E1, HUS1B, SLC22A23, SYCP2L, PRP4K, RIPK1
Column: NIHMS517488-supplement-5.xlsx-del_genes_annotated_GBM_txt-6p24_3; NIHMS517488-supplement-5.xlsx-del_genes_annotated_HNSC_txt-6p25_3
Caption: to 95 in endometrial cancer; 42% were amplification peaks and 58% were deletion peaks; **Supplementary Table 3**

Genes (5): CBARP, SBNO2, ATP5F1D, GPX4, MIDN
Column: NIHMS517488-supplement-5.xlsx-del_genes_annotated_HNSC_txt-19p13_3
Caption: to 95 in endometrial cancer; 42% were amplification peaks and 58% were deletion peaks; **Supplementary Table 3**

Genes (209): CFAP65, GLB1L, PRLH, RAB17, SMARCAL1, SERPINE2, HTR2B, RBM44, UGT1A8, TMEM198, FARSB, RESP18, MRPL44, TRPM8, SLC4A3, PTPRN, PTMA, COPS9, XRCC5, HDLBP, WNT6, ALPP, FN1, FEV, SPHKAP, C2orf72, DTYMK, DOCK10, RAMP1, TNS1, GIGYF2, NEU2, HES6, WDFY1, ASIC4, AGAP1, TTLL4, MOGAT1, SNORC, HJURP, KCNJ13, IHH, ACKR3, PID1, PER2, TM4SF20, AAMP, DNAJB2, CHRND, OR6B2, B3GNT7, INPP5D, ARMC9, NEU4, GMPPA, AGFG1, PRR21, PSMD1, NDUFA10, ASB1, PAX3, BOK, RNF25, PLCD4, SPEG, TUBA4A, KIF1A, BCS1L, EPHA4, ALPI, CHRNG, SLC19A3, ESPNL, USP37, GPR55, MREG, SNED1, RUFY4, UBE2F, FBXO36, CNOT9, BARD1, OTOS, STK16, CXCR2, ATIC, UGT1A7, GPR35, AQP12A, THAP4, STK25, ANO7, SCG2, NHEJ1, ZNF142, ASB18, KLHL30, GBX2, GPBAR1, IGFBP5, RPL37A, NUCLEOLIN, SGPP2, SAG, UGT1A3, UGT1A9, ABCB6, TEX44, STK36, WNT10A, SPATA3, VIL1, FARP2, TMBIM1, INHA, MFF, DRC11, IFT54, AGXT, COL4A3, ACSL3, STK11IP, SLC16A14, UGT1A10, EFHD1, CCL20, CUL3, TWIST2, ZFAND2B, ATG16L1, ITM2C, TMEM169, FAM124B, CYP27A1, PECR, DIS3L2, CRYBA2, MLPH, RHBDD1, NMUR1, CHPF, OR6B3, VWC2L, TNP1, EIF4E2, TUBA4B, SH3BP4, USP40, PASK, UGT1A4, AP1S3, CXCR1, IRS1, OBSL1, ALPG, ILKAP, CAPN10, MAB21L4, DNPEP, COPS8, D2HGDH, GAL3ST2, COPS7B, DUSP28, AQP12B, ABCA12, SPP2, KCNE4, CDK5R2, ARPC2, NYAP2, TIGD1, SCLY, NPPC, MTERF4, DGKD, ANKMY1, UGT1A6, ARL4C, CATIP, RETREG2, ANKZF1, SLC11A1, UGT1A1, PDE6D, CAB39, COL4A4, ECEL1, DNER, IGFBP2, CNPPD1, CTDSP1, TRIP12, UGT1A5, PPP1R7, ATG9A, DES, NGEF, COL6A3, ATG4B, PRSS56, LRRFIP1, PDCD1, GPC1, RNPEPL1, PNKD, SLC23A3, DAW1, PRKAG3
Column: NIHMS517488-supplement-5.xlsx-del_genes_annotated_HNSC_txt-2q37_3; NIHMS517488-supplement-5.xlsx-del_genes_annotated_LUSC_txt-2q37_1
Caption: to 95 in endometrial cancer; 42% were amplification peaks and 58% were deletion peaks; **Supplementary Table 3**

Genes (14): RBFA, CTDP1, TXNL4A, ADNP2, KCNG2, NFATC1, MBP, ZNF236, GALR1, PARD6G, ATP9B, HSBP1L1, SALL3, SLC66A2
Column: NIHMS517488-supplement-5.xlsx-del_genes_annotated_HNSC_txt-18q23
Caption: to 95 in endometrial cancer; 42% were amplification peaks and 58% were deletion peaks; **Supplementary Table 3**

Genes (94): HJV, ZNF697, BCL2L15, PIAS3, RBM8A, H2AC20, CD2, PDE4DIP, IGSF3, GJA8, GJA5, GPHRB, RUMY4, PPIAL4E, PPIAL4A, HSD3B1, OLFML3, SPAG17, H2AC21, VTCN1, CASQ2, BCL9, GPHRA, CD160, H4C15, FCGR1A, PTPN22, VANGL1, MAB21L3, SIKE1, TSHB, MAN1A2, SLC22A15, HAO2, DENND2C, TENT5C, H3C15, WDR3, NBPF14, SEC22B, TXNIP, CSDE1, REG4, ADAM30, PHGDH, NBPF15, HMGCS2, PTGFRN, PDZK1, SYT6, ANKRD35, CD58, TBX15, FMO5, PRKAB2, NBPF10, CD101, TRIM45, NHLH2, POLR3C, NUDT17, H2BC21, PEX11B, RNF115, NBPF11, AP4B1, AMPD1, HSD3B2, TTF2, NBPF9, HIPK1, PPIAL4D, NGF, H2AC19, DCLRE1B, ANKRD34A, NOTCH2, PPIAL4C, H2BC18, RUMY2, ACP6, POLR3GL, WARS2, LIX1L, ATP1A1, BOLA1, TSPAN2, GDAP2, H3C13, ITGA10, PPIAL4G, BCAS2, SYCP1, SRGAP2B
Column: NIHMS517488-supplement-5.xlsx-del_genes_annotated_HNSC_txt-1p13_2
Caption: to 95 in endometrial cancer; 42% were amplification peaks and 58% were deletion peaks; **Supplementary Table 3**

Genes (138): MCAM, THY1, RBM7, SIK3, ALG9, EXPH5, TMEM25, DSCAML1, HTR3B, NECTIN1, UBE4A, SCN2B, SIK2, CUL5, DPAGT1, ZPR1, CRYAB, DLAT, CFAP68, NKAPD1, CENATAC, NXPE1, TECTA, PHLDB1, HOATZ, DRD2, UPK2, ARHGEF12, HTR3A, NLRX1, C1QTNF5, CWF19L2, C11orf52, IL10RA, SDHD, ALKBH8, IL18, APOA5, SLN, RAB39A, PTS, PAFAH1B2, PIH1D2, FXYD2, POU2AF2, DDX10, TRIM29, RNF26, FDX1, C2CD2L, ATP5MG, TIMM8B, NXPE2, CXCR5, CD3D, MPZL3, TTC36, TLCD5, ARCN1, C11orf71, POGLUT3, PLET1, GUCY1A2, AASDHPPT, CD3E, USP2, TMPRSS4, TAGLN, BACE1, USP28, FOXR1, FXYD6, TMPRSS5, NPAT, ZBTB16, BUD13, SLC37A4, TBCEL, APOC3, ELMOD1, FXYD6-FXYD2, HSPB2, SIDT2, MPZL2, HYOU1, RDX, REXO2, NNMT, LAYN, DDX6, TREH, ARHGAP20, HINFP, PCSK7, RPS25, BTG4, APOA4, SC5D, BCO2, CD3G, BCL9L, POU2F3, APOA1, NXPE4, VPS11, DIXDC1, DRC12, SLC35F2, JAML, TEX12, IFT46, HMBS, CBL, ZC3H12C, KBTBD3, PPP2R1B, ANKK1, MSANTD4, NCAM1, TRAPPC4, TTC12, FDXACB1, C11orf87, RNF214, CEP164, GRIK4, NHERF4, C11orf65, ACAT1, CADM1, POU2AF1, POU2AF3, ZW10, OAF, TMPRSS13, CLDN25, H2AX, SCN4B
Column: NIHMS517488-supplement-5.xlsx-del_genes_annotated_HNSC_txt-11q23_1
Caption: to 95 in endometrial cancer; 42% were amplification peaks and 58% were deletion peaks; **Supplementary Table 3**

Genes (20): EEF1AKMT1, SAP18, FGF9, PSPC1, LATS2, GJA3, GJB6, TPTE2, GJB2, TUBA3C, MRPL57, CRYL1, MICU2, ZDHHC20, IL17D, SKA3, IFT88, XPO4, ZMYM2, ZMYM5
Column: NIHMS517488-supplement-5.xlsx-del_genes_annotated_HNSC_txt-13q12_11; NIHMS517488-supplement-5.xlsx-del_genes_annotated_OV_txt-13q11
Caption: to 95 in endometrial cancer; 42% were amplification peaks and 58% were deletion peaks; **Supplementary Table 3**

Genes (95): PRAMEF2, ZBTB17, PRAMEF12, ARHGEF19, PRAMEF4, KAZN, EXOSC10, PRAMEF8, MAD2L2, PADI3, CTRC, CROCC, TARDBP, PRAMEF13, CLCNKB, CLCNKA, TMEM82, FBXO44, SLC25A34, PRAMEF1, FBXO42, AADACL3, SPATA21, CIROZ, FHAD1, MFN2, PRAMEF17, PRAMEF9, MTOR, SPEN, ACTL8, PADI2, NECAP2, FBXO2, DNAJC16, MFAP2, NPPA, LRRC38, EPHA2, PRAMEF6, FBLIM1, DRAXIN, DISP3, CASZ1, SZRD1, NBPF1, CELA2B, PRAMEF7, PRAMEF14, CPLANE2, DDI2, PRAMEF20, TNFRSF8, PADI4, SRM, PRAMEF22, ANGPTL7, PADI1, FAM131C, HNRNPCL1, CELA2A, NPPB, ATP13A2, UBIAD1, PRAMEF15, FBXO6, AGTRAP, SDHB, VPS13D, MIIP, SRARP, UQCRHL, RCC2, AADACL4, MTHFR, PRAMEF11, AGMAT, PDPN, CASP9, CLCN6, PLOD1, ARHGEF10L, TMEM51, PRAMEF19, PADI6, CFAP107, DHRS3, PRAMEF5, PLEKHM2, EFHD2, KIAA2013, PRAMEF10, MASP2, TNFRSF1B, HSPB7
Column: NIHMS517488-supplement-5.xlsx-del_genes_annotated_HNSC_txt-1p36_13
Caption: to 95 in endometrial cancer; 42% were amplification peaks and 58% were deletion peaks; **Supplementary Table 3**

Genes (15): ROBO2, ZNF717, PROS1, GBE1, CGGBP1, POU1F1, CHMP2B, EPHA3, VGLL3, C3orf38, FRG2C, STX19, ARL13B, HTR1F, ZNF654
Column: NIHMS517488-supplement-5.xlsx-del_genes_annotated_HNSC_txt-3p12_1
Caption: to 95 in endometrial cancer; 42% were amplification peaks and 58% were deletion peaks; **Supplementary Table 3**

Genes (124): KBTBD6, VWA8, MTRF1, DGKH, SLC25A30, NUFIP1, ERICH6B, POSTN, CCDC169-SOHLH2, ITM2B, ATP7B, RNASEH2B, ALOX5AP, PCDH17, SUPT20H, FRY, TPT1, DLEU7, TNFSF11, TTL, NHLRC3, SUGT1, PDS5B, ALG11, CAB39L, CBY2, HMGB1, LPAR6, CSNK1A1L, CPB2, PRR20E, TRIM13, TRPC4, USPL1, SERPINE3, GPALPP1, FREM2, CNMD, KCNRG, N4BP2L2, CYSLTR2, SLC25A15, ENOX1, SERTM1, RXFP2, PCDH8, THSD1, COG3, SPART, FAM216B, MEDAG, PROSER1, TEX26, EPSTI1, RFXAP, LHFPL6, NEK5, LRCH1, MRPS31, NAA16, TMEM272, ZC3H13, MAB21L1, RFC3, B3GLCT, SIAH3, CDADC1, AKAP11, ELF1, CCDC169, WDFY2, NEK3, HNRNPA1L2, FNDC3A, FOXO1, KPNA3, OLFM4, STARD13, CCDC122, STOML3, INTS6, SUCLA2, RGCC, KBTBD7, NUDT15, ALG5, KCTD4, TSC22D1, RCBTB2, ZAR1L, CCNA1, LACC1, NBEA, RUBCNL, DCLK1, CCDC70, PRR20D, SPRYD7, UTP14C, RCBTB1, PRR20C, CKAP2, MED4, UFM1, MLNR, DHRS12, COG6, EBPL, HTR2A, PRR20B, GTF2F2, DNAJC15, N4BP2L1, WBP4, FAM124A, SERP2, SOHLH2, SMAD9, KL, ESD, HSPH1, ARL11, EXOSC8, VPS36
Column: NIHMS517488-supplement-5.xlsx-del_genes_annotated_HNSC_txt-13q14_11
Caption: to 95 in endometrial cancer; 42% were amplification peaks and 58% were deletion peaks; **Supplementary Table 3**

Genes (109): F12, BNIP1, SH3PXD2B, CPEB4, BTNL8, GRK6, BTNL3, N4BP3, C5orf47, CLTB, STC2, CANX, NKX2-5, EIF4E1B, BOD1, ZFP62, RMND5B, TRIM41, TSPAN17, ZNF354A, ADAMTS2, DBN1, NHP2, MGAT4B, GPRIN1, OR2Y1, ZNF879, CREBRF, PHYKPL, ZNF454, SCGB3A1, TMED9, MAPK9, GRM6, UNC5A, RASGEF1C, GFPT2, SQSTM1, ZNF346, FGFR4, NSG2, SIMC1, ATP6V0E1, HIGD2A, B4GALT7, OR2V2, CPLX2, RNF44, HNRNPH1, PRELID1, PROP1, ARL10, TRIM52, ZNF354B, COL23A1, OR4F29, FAM153A, SLC34A1, CBY3, SFXN1, SNCB, FAF2, MAML1, KIAA1191, PFN3, NOP16, PRR7, OR4F3, MGAT1, LMAN2, DOK3, EFCAB9, MSX2, TLX3, LTC4S, FAM193B, UBTD2, GMCL2, DDX41, CNOT6, ZNF354C, MXD3, FLT4, STK10, ZFP2, RANBP17, PDLIM7, DUSP1, RUFY1, FGF18, HNRNPAB, RPL26L1, THOC3, DRD1, RNF130, MRNIP, CLK4, TBC1D9B, RACK1, RGS14, NEURL1B, RAB24, ERGIC1, UIMC1, FBXW11, HK3, BTNL9, HRH2, CDHR2
Column: NIHMS517488-supplement-5.xlsx-del_genes_annotated_HNSC_txt-5q35_3
Caption: to 95 in endometrial cancer; 42% were amplification peaks and 58% were deletion peaks; **Supplementary Table 3**

Paper: PMC3966983 (part 7 of 12)
